Paper: PMC11022049
Gene lists read by software from the paper's tables and supplementary files (Rummagene). Names were converted to human gene symbols, whatever the organism studied; row order is not kept.

Column: mmc2.xlsx-Ark1-Gene_name
Genes (269): GSPT1 CIRBP ZNF292 S100A4 STK17B ARID4B CD27 SARAF ANKRD12 CRIP1 CENPC GNG5 CD55 PPDPF SELPLG ETF1 GADD45B SESN3 ENO1 GOLGA8A CKLF ACAP1 PPP1CB GNAS LAT SFPQ CDC42SE2 LRRC8C NFE2L2 FYB1 RBM39 RNF145 NDUFB2 LBH DAD1 ATP5MF RUNX3 EVL OGA AHNAK SRSF10 CD52 ZNF331 TNFAIP8 CHD1 ZFP36L2 RNMT PRDX2 PTPRC EMP3 RGS1 ITGB1 CCDC167 GIMAP7 CD3G TPI1 HNRNPA2B1 TBC1D10C HNRNPH3 GABARAPL1 CCDC107 CAST MYL12B JUND NOSIP CRYBG1 FTH1 CUL3 SRSF5 APBB1IP FCMR SLFN5 PELI1 LDHB RIOK3 EML4 OSER1 EZR NHERF1 MACF1 ARPC3 CORO1A CD53 PIM3 RPS9 SH3BGRL3 IFITM2 CIRSR ECH1 G3BP2 WTAP SMCHD1 ANXA6 DNAJB6 KLF3 RASGRP1 DDX17 UBC SNX9 ARL6IP5 LIMS1 CNOT6L TRAF3IP3 PDE4B PPP1R16B SPN CD247 NOP58 EIF1 PCBP1 PRELID1 PRDM1 KIF20B ANKRD44 ISG15 TOB1 CORO1B TENT5C HPGD CSTB CAP1 ACTB GIMAP4 PPP1CA S1PR4 IL32 ODC1 TMSB10 CSK PSMB9 TRMT112 PMAIP1 PARP1 CEMIP2 CREM GABARAPL2 TXNIP JUNB FAM133B LGALS3 ARPC5 SDCBP HNRNPH1 PFN1 REL DDX24 MT-ND4L SC5D WHAMM RNF125 ACTR3 SKAP1 SRGN SERINC1 MYL12A BTG3 PSMB10 FANK1 BACH1 RPS10 IL2RG DUSP1 EIF1B SYTL3 RBPJ FUS EPC1 CD3D ANXA2 RHBDD2 PRP4K RORA BRK1 ATP6V0E1 PRDM2 MT-ATP8 AQP3 DUSP4 RSRC2 NR4A2 GIMAP1 CLK1 TSC22D3 ANXA5 IKZF2 ISCA1 HNRNPA1 TMSB4X PRDX1 SEPTIN6 ZEB1 PSMA7 SAT1 CYBA NEDD8 SAMSN1 CFL1 STAT1 VAMP8 LTB RAC2 DYNLL1 MYL6 PIK3R1 USP16 OAZ1 NFKBIA CDC25B IDI1 POU2F2 PSME2 SELL ATP5IF1 S100A11 ATRX SRRM1 DDIT4 CXCR4 UBE2D3 LCK PRRC2C BTG1 RB1CC1 LEPROTL1 NCOR2 IL7R DDX21 TSPYL2 RSBN1L ZFP36 CASP8 SBDS HERPUD1 IKZF3 ELF1 JMY HMGB2 SYAP1 BTN3A2 DDX6 POLR2L SERF2 GOLGA4 USP12 CLIC1 PIK3IP1 MT-ND3 GOLGB1 MAP3K2 DBF4 RICTOR PPP1R18 CCNH SELENOK XAF1 MT-ND2 TNFAIP3 SMAP2 RBM38 ICAM2 RBM3 ARPC1B STK4 RIPOR2 RNF19A SPOCK2 FHIP2A LAPTM4A MPHOSPH8

Column: mmc3.xlsx-Ark1-CLUSTER_0
Genes (263): MAF HLA-DQA1 CENPA PASK IFNG LAG3 H1-2 IL5 SRP14 HLA-DPA1 BCL2A1 RPS13 IRF4 RPS23 CBX5 MAPK11 TPM4 CLIC1 RFC2 HLA-DRA HNRNPK RRM1 SUB1 H3-3B ARG2 EEF1D ARPC1B UBE2C RPL26 SHPRH KIF20B CTSH PSMB8 PVR BTLA GRHL3 CYBA SLBP DSCC1 ATP5PB STAT1 RSL1D1 NDUFB4 HASPIN TMED2 MCAM RPS20 CCL3 IL13 UBL5 SMC4 SOCS1 FBXO11 CDCA3 BIRC5 HLA-DMA SEPTIN7 EZH2 PABPN1 TNFSF13B H1-4 IL4 UNG IL1A TIGIT DEK HSP90AA1 KIF23 PPP1R7 HNRNPU SPP1 LIF EBI3 CENPF JPT1 LTA BUB1 RRM2 NEIL3 RNASE6 TRAF2 RBX1 FOSL1 PBK GZMB PPIB EXO1 CD58 CDC20 IL21R ABCG2 PTTG1 IL26 PMCH CD80 WDHD1 CD74 IL23A OSM CCR8 ANP32E TFRC TAP1 HLA-DMB TOX NAMPT UBXN11 IL12RB1 POU2F2 PRKCE CTLA4 POLD3 TAP2 JAK2 CSF2 TPX2 CCR7 MRPL39 TNFRSF8 ICAM1 HJURP DUSP4 RPS4X HLA-DRB1 ATAD2 RAD51AP1 CXCL8 COX8A PRIM1 BRD2 FADD IFIH1 SH2D1A HLA-DRB5 VNN2 CENPU BLM OAS1 TNFRSF4 HMGN2 FUT4 AURKA CDC7 CLSPN HMMR CCNB1 RPL37 TUBB4B SDCCAG8 MCM4 LBR CCNB2 TNFSF9 ITGAE PDIA6 ATP5F1D DTL HELLS HLA-DQB1 TAB1 BTF3 EEF1G CARD9 HLA-DPB1 TMBIM6 CDCA2 ZBED2 NDUFA1 ATP5PO MIA2 GMNN RPL39 LYN CORO1A CDC25C TNFRSF9 NKG7 CD38 EED UHRF1 SOD1 E2F8 NACA RNF213 BIRC3 DLGAP5 FEN1 ICOS TPI1 HNRNPA2B1 SDHB CD86 COX5B UQCRQ RPS2 MCM6 RPS3 ENTPD1 DUT IL1R1 NDC80 CHCHD2 GTSE1 TMEM9 PGK1 PITX2 EIF2S2 IL10RB AURKB RPL9 PSMB9 FCER2 OIP5 SIRPG PRELID1 TACC3 ZRSR2 CD68 RPL17 RPL28 TTK IKZF2 ITGAX CCL4 VEGFB F12 TK1 NFKBIA MSH5 PCNA PSME2 LDHB G6PD TUBA1B CCL5 TNFRSF11A IL17RB SLC25A37 RANGAP1 GRB2 NCAPD2 HNRNPA1 RPL12 MAFF YBX3 HMGB2 F5 LGALS3 DUSP2 TOP2A SEC61B CKS2 CKS1B NFKB2 NACA2 PPARG IL6R RPL8 VTI1B FAS RPL23 RGS1 H2AZ1

Column: mmc4.xlsx-Ark1-Cluster_0
Genes (152): TOX CFL1 TIGIT TNFRSF9 LTA IL1R1 H1-4 PCNA MIA2 FUT4 MCAM EIF2S2 CENPF IL4 ANP32E CCL3 MSH2 G6PD BLM BATF SIRPG GZMB C12orf75 LAG3 UBE2T CALR EXO1 TNFRSF11A RPS3A ATAD2 ENTPD1 CTLA4 H3-3B IL3RA IL13 RANGAP1 CCL5 CKS2 RPL39 DUSP4 IL6R NFKBIA CTSH RPS23 HMGN2 TTK HLA-DRA COX6C BTF3 RPS29 PGK1 TNFSF9 TNFRSF8 CD58 ATP5F1D TLE5 CRIP1 CXCL8 PMCH UQCRQ RPS20 PASK PRKCE NAMPT CYBA NACA RBX1 BCL2A1 IL26 COX8A RPS2 SOCS1 CD86 ZBED2 PVR CDC7 ZRSR2 APP PPIB PPP1R7 RPL23 BIRC3 SEC61B UBL5 CCL4 HNRNPUL1 RPS4X PRELID1 MRPL51 WDHD1 CSF2 MCM4 CALM1 CCNB1 FCER2 HLA-DMB NKG7 MT-ATP6 ARG2 IFNG TNFRSF4 LDHA MAF CENPU SPP1 TMED2 ENO1 CD38 ITGAX TACC3 TK1 DUSP2 DSCC1 DYNLRB1 IKZF2 IL1A H1-2 TOP2A PBK TPI1 IL21R VEGFB CDC20 TRAF2 LYN PRRC2C EED NCAPD2 CBX5 BTLA MAFF OSM ICAM1 RPL29 MAPK11 F5 GRB2 PCLAF IRF4 PRIM1 TICAM2 RPL12 MAPK8 COX5B NDUFB4 RPSA RAD51 HLA-DQB1 CD68 LGALS3 RRM1 IL17RB

Column: mmc5.xlsx-Ark1-Gene_name
Genes (425): JAK1 SNCA NT5E BTN3A3 ICAM2 TLR1 EP300 IFNL1 BCL11B MAPK14 DTL CASP3 TSPAN32 IFNG CCL4 CKAP2L TOP2A TNFRSF14 NCF4 EOMES STAT5B JAK2 ITGA4 CCR2 CCR1 BID LGALS1 KLRC2 CLEC2D IRF5 DLGAP5 SLC25A3 S100A10 CD52 SPOCK2 TCF4 LYN FCER2 GINS2 IKBKB CD33 CXCR4 HLA-C MAP4K2 PRF1 APP IFNAR2 B3GAT1 TAP1 TMPO CDC45 KIR3DL2 PTTG1 CD8B SMAD3 PLA2G6 CD86 IL5 ANXA1 TIGIT AURKB CD4 CD79A ABCG2 CD80 MEF2C IRF7 NCOR2 TNFSF10 STAT5A DAZAP1 MR1 BLM NFKB2 HLA-DMB JAM3 CD6 JAK3 ETS1 KIF2C KIT HLA-DRB1 MAP2K4 AIM2 EZH2 AIRE CKS1B ISG20 PIMREG SMPD3 PLAUR MUC1 GBP5 HMMR PRKCE KLRK1 NEFL GNLY ANLN STAT4 TNFRSF12A FOSB CFP YBX3 PRIM1 CKLF SELL MCM4 TNFSF13B SPA17 IRF3 CD68 POLA1 DDX43 KIR2DL4 E2F8 ITGAL HMGB2 SUSD3 ENTPD1 VEGFA SLAMF7 NKG7 EGR2 APOBEC3G LAG3 MX1 VEGFB CD27 ICAM1 FASN NFIL3 HNRNPUL1 TRAT1 FUT7 OIP5 CD55 RIGI FRYL CTSL PCLAF PHF10 KLRD1 CCR5 IFITM3 CKS2 AURKA PDCD1LG2 TTK MIF TNFRSF1B NDC80 AKT3 IL17F KDELR1 CCR7 NUP107 CST7 CCNB1 CDC20 TNFSF14 LDHA SMC4 ADGRE1 IL1RAP RUNX3 UNG IKZF2 HLA-E CCL5 GLG1 IL16 HLA-DQB2 SPP1 IFITM2 PTGDR2 CCND2 CD3D PBK TNFRSF8 CD48 LAT MS4A1 OAS1 KIF20B CDCA7 HLA-DQA2 PRDM1 BUB1 KLRC1 S1PR1 IRF8 LRRN3 C3AR1 IER5 PYCARD GTSE1 TACC3 MAPK8 KIR2DL3 HLA-G LBR PSMB9 RPN2 CBX5 CDCA2 IGF1R HLA-DQB1 SMAD2 PRKCD CXCR6 BTN3A2 NOD2 BCL6 CTSD CD74 VPS28 MSH5 CSF2RB ATF2 NINJ2 TXNIP CXCR3 LTB ARG2 CXCL3 CDC25C LAIR2 SH2D1B IL1R2 XCL1 WDHD1 EWSR1 NEIL3 CFD PSMD7 TXK HLA-DMA USP9Y PSRC1 DHFR ELK1 SKAP1 TBX21 ATF6B RNF149 TNFRSF18 CD247 BAX MT-CO1 TMEM97 TYK2 IL32 FYN UBE2C XBP1 TNFRSF11A IGLL1 PECAM1 CES1 FOXP3 CENPF RPS23 SLC35F6 FASLG CD59 NCAM1 LAT2 IFNAR1 TK1 GIMAP1 CCL3L1 IL22 NOTCH1 MAPK3 GIMAP5 IL13 IL2RB ECT2 MGST1 SYK HLA-DPB1 CCL3 TNFSF11 MAP2K1 BMI1 RORA NAMPT HLA-DRB5 F5 HLA-DPA1 ACTB BTN3A1 G6PD MAF HLA-DRA ADGRE2 KIR2DL1 NUF2 NUSAP1 THY1 CXCL8 GAS2L3 EGR1 CSF2 PPARG CCL22 CD3E ADA MKI67 IL9R MSH6 CDKN1A CSF1 UBE2T CDCA3 ITGB1 SDHB IL17RB BHLHE40 GPI UBR7 ATG10 LTA LRRC32 EED RUNX1 LGALS3 KIF11 ATAD2 TYMS MICB KIF23 HRAS CD46 CD70 ITGAX GZMB CDCA8 CXCL16 CD58 HLA-F MCM2 LAMP2 TPX2 TCL1A ISG15 TNFRSF25 CREB1 LEF1 XCL2 ITGA1 CCRL2 LCK IRF1 RRM1 RGS1 FCGR3A G2E3 IL15RA GIMAP2 IL2RA DOCK8 S100A4 HJURP NCR3 FLT3LG SOCS1 IRF4 CENPA RAD51 CD83 IL10RB IL1A SPN POLD3 ST6GAL1 BACH2 CD244 BST2 CX3CR1 RBX1 TGFB1 CCNB2 GZMM HLA-DQA1 CD96 RRM2 CDK4 CXCL2 LIF RAD51AP1 CD9 DNLZ ITGA5 CKAP2 KLRG1 CEBPB CD5 CASP10 PSMB10 IFI16 FCER1G RPL23A CCL1 CD2 JUNB CENPE MCAM NCR1 IL3RA BIN2 CDK1 CKAP5 LCP1 NOD1 NCAPD2 GNAI2 CD69 HLA-B PCNA IL12RB1 BCL2L11 CCND3 NEK2
